Gene lists read by software from the paper's tables and supplementary files (Rummagene). Names were converted to human gene symbols, whatever the organism studied; row order is not kept.

Genes (28): SLC12A5, TYROBP, ZMYND10, HCK, SYN1, LAPTM5, PACSIN1, PDYN, CPLX2, CYBA, CCK, CORO1A, GABRA1, SLC17A7, UNC13C, STX1A, CD53, PSMD10, LY86, GAD2, HCLS1, DPT, CACNG3, DNAAF1, ARHGAP9, CHGA, GMFG, C3AR1
Column: mmr-16-01-0696.nxml--Seed_gene
Caption: two conditions were different. The properties of the five differential modules are presented in **Table II**  Properties of the five shared differential modulesCORO1ATYROBPLY86DNAAF1PSMD10

Genes (5): LY86, PSMD10, CORO1A, TYROBP, DNAAF1
Column: mmr-16-01-0696.nxml--Start_seed_gene
Caption: two conditions were different. The properties of the five differential modules are presented in **Table II**  Properties of the five shared differential modulesCORO1ATYROBPLY86DNAAF1PSMD10

Paper: PMC5482131
